Source: Rummagene, which extracts columns of genes from supplementary tables. Genes are given as human symbols even where the study used another organism, and not in the table's order.

Genes (124): ABCC4, ABR, ACSM2A, ACSM2B, ADGRV1, ADRA2C, BCOR, BLK, BTBD16, BTBD9, BTN3A2, C10orf90, C20orf203, CACNA2D4, CCDC110, CCDC125, CCZ1B, CD36, CDC40, CHRDL2, CIROZ, CLIC5, CMC1, CNR1, COBLL1, CTDP1, CYLC2, CYP2C19, DAPP1, DDX53, DERA, DGKB, DLG2, DLGAP1, DLGAP2, DMRT1, DPP6, EML1, ENTREP2, EXOC4, FAAH2, FAM153A, FAM20C, FGGY, FOCAD, GALNT9, GBA1, GCNT2, GOLGA6L10, HCN1, HIPK3, IGSF11, KCTD8, KMO, LMF1, LMLN, LMO1, LRRTM3, LRRTM4, MACROD2, MALT1, MCPH1, MEP1B, MISO1, MLC1, MRC1, MTAP, MTMR3, NACC2, NEB, NLGN1, NLRP8, NSUN7, NXN, OR4A47, OR4A5, OSBPL10, PACRG, PDX1, PKD1L2, POTEA, POTEC, PRKN, PRPH, PTPRN2, PTPRT, PUS10, RDH16, RFPL4B, RFTN2, RIOK2, RUBCN, SCFD2, SFRP1, SKI, SLC24A2, SLC25A13, SLC7A13, SLCO1B3, SLIT1, SPAG4, SPIDR, SSX7, STPG2, STT3B, SUCLG2, SUGCT, TAF7L, TMEM132D, TRIM49, TRMT61B, TRPM1, TSPAN7, UBASH3B, VCX2, WDR37, WDR70, WWOX, YPEL2, ZFR2, ZNF534, ZNF670, ZNF765, ZXDB
Column: 11689_2016_9170_MOESM2_ESM.xlsx-European_OCD_Calls_CYTOHD-genes_CDS_gsymbol

Paper: PMC5070001
